Paper: PMC5830953
Source: Rummagene, which extracts columns of genes from supplementary tables. Genes are given as human symbols even where the study used another organism, and not in the table's order.

Column: 3452739.f1.docx-0-Gene_name
Caption: Part. 1. Primer sequences for real-time PCR. Part. 2. 181 upregulated and 282 downregulated common differential expressed genes in colorectal cancer samples  Click here for additional data file
Genes (5): B2M, MCM2, PPIA, RNASEH2A, TOP2A

Column: 3452739.f1.docx-1-Up-regulated_genes
Caption: Part. 1. Primer sequences for real-time PCR. Part. 2. 181 upregulated and 282 downregulated common differential expressed genes in colorectal cancer samples  Click here for additional data file
Genes (169): AGT, AHCY, AJUBA, ANLN, APCDD1, ASCL2, ATAD2, AURKA, AZGP1, BORA, BUB1B, BYSL, C2CD4A, C5orf34, CCNB1, CDC25B, CDC6, CDCA3, CDCA5, CDH3, CDK1, CDK4, CDKN3, CEL, CEMIP, CENPA, CEP55, CKMT2, CKS2, CLDN1, CLDN2, CMSS1, COL10A1, COL11A1, CSE1L, CTHRC1, CXCL1, CXCL11, CXCL3, CXCL8, CYP4X1, DACH1, DDIAS, DGAT2, DKC1, DLGAP5, DNAAF11, DPEP1, DTL, DUSP14, EGFL6, EPHX4, ERP27, ESM1, ETV4, FIGNL1, FOXQ1, FXYD5, GALNT6, GGCT, GINS1, GPR143, GPSM2, GTF2IRD1, GTF3A, HILPDA, HMMR, HS6ST2, HSPH1, INHBA, JADE3, KIF11, KIF15, KIF18A, KIF20A, KIF4A, KLK6, KRT23, KRT80, LAPTM4B, LRP11, LRP8, LY6G6D, MACC1, MAD2L1, MAP7D2, MCM2, MMP1, MMP10, MMP12, MMP3, MMP7, MRGBP, NANP, NCAPG, NCAPG2, NELFCD, NFE2L3, NME1, NMU, NOP2, NPTX2, NUDCD1, NUF2, NUSAP1, ORC6, OSBPL3, PDCD2L, PMEPA1, PNPT1, POLR1G, PPBP, PPIL1, PRC1, PRMT3, PSAT1, PSMG1, PTTG1, PUS7, RACGAP1, RAD51AP1, RAD54B, RASSF10, RFC3, RNASEH2A, RNF183, RNF43, RPP40, RRM2, RUVBL1, S100A2, SCD, SGO2, SHMT2, SKA3, SLC35D3, SLC39A10, SLC5A6, SLC7A5, SLCO1B3, SOX9, SP5, SPC25, TCFL5, TCN1, TEAD4, TEX30, TGFBI, TMEM158, TMEM97, TOMM34, TOP2A, TPX2, TRIB3, TRIP13, TTI1, TTK, UBE2C, UBE2T, UTP4, VSNL1, WDR12, WDR43, WNT2, WNT5A, XPOT, ZIC2, ZNF239, ZNRF3

Column: 3452739.f1.docx-1-Down-regulated_genes
Caption: Part. 1. Primer sequences for real-time PCR. Part. 2. 181 upregulated and 282 downregulated common differential expressed genes in colorectal cancer samples  Click here for additional data file
Genes (267): ABCA8, ABCG2, ABI3BP, ACKR1, ADH1B, ADH1C, ADRA2A, ADTRP, AGR3, AHCYL2, AKAP19, AKR1B10, ALDH1A1, ANGPTL1, ANO5, AOC1, APPL2, AQP8, ARL14, ARRDC4, BCHE, BEST2, BEST4, BMP2, BTNL3, BTNL8, C7, CA1, CA12, CA2, CA4, CA7, CAPN9, CASQ2, CAVIN2, CCDC68, CCDC80, CCL19, CCL28, CD177, CDHR5, CDKN2B, CEACAM7, CES3, CFD, CHGA, CHP2, CHRDL1, CILP, CKB, CLCA1, CLCA4, CLDN23, CLDN8, CLEC3B, CLU, CNN1, CNTN3, COXFA4L3, CPM, CRACD, CSRP1, CWH43, CXCL12, CXCL13, CYBRD1, DDX60, DHRS11, DHRS9, DPT, DUSP5, ECRG4, EDN3, EIF4E3, EMP1, ENDOD1, ENTPD5, EPB41L3, ETFDH, FABP1, FAM107A, FAM107B, FBXO32, FCGBP, FDCSP, FGL2, FHL1, FKBP1B, FOS, FOSB, FRMD3, FXYD3, FXYD6, GALNT12, GBA3, GBP3, GCG, GCNT2, GCNT3, GDPD3, GGT6, GHR, GNAI1, GNE, GPA33, GPR15LG, GPX3, GREM2, GUCA2A, GUCA2B, HEPACAM2, HHLA2, HIGD1A, HMGCS2, HPGD, HSD11B2, HSD17B2, IGFBP6, IL1R2, IL6R, ISX, ITLN1, ITM2A, ITM2C, JAM2, KCTD9, KLF4, KRT20, KRT24, LGALS2, LMOD1, LPAR1, LRRC19, MALL, MAMDC2, MAOA, MBOAT1, MEP1A, MEP1B, MFAP4, MFAP5, MIER3, MMP28, MOGAT2, MRGPRF, MS4A12, MT1E, MT1F, MT1H, MT1HL1, MT1M, MT1X, MT2A, MUC2, MXD1, MYH11, MYL9, MYO1A, NAAA, NAT2, NDN, NKX2-3, NPY1R, NR3C2, NR5A2, NXPE1, NXPE4, OGN, PAG1, PAPSS2, PARM1, PCK1, PCOLCE2, PDCD4, PDE3A, PDK4, PELI2, PGCKA1, PIGR, PIGZ, PKIB, PLA2G10, PLAC8, PLCL2, PLN, PLP1, PLPP1, PLSCR4, PRIMA1, PRKACB, PRKAR2B, PRSS12, PYY, RAB27A, RBM24, RCAN2, RERGL, RETSAT, RNF125, RSPO3, RUNDC3B, SCARA5, SCG2, SCGB2A1, SCGN, SCIN, SCNN1B, SDCBP2, SEMA6A, SEMA6D, SFRP2, SGK1, SI, SIDT1, SLC16A9, SLC22A5, SLC26A2, SLC26A3, SLC30A10, SLC41A2, SLC44A4, SLC4A4, SLC51A, SLC51B, SLC60A1, SLCO2A1, SMPDL3A, SOCS6, SPARCL1, SPINK5, SPON1, SPPL2A, SQOR, SRPX, SST, ST6GALNAC1, ST6GALNAC6, STMN2, STYK1, SULT1A2, SULT1B1, SYNC, SYNPO2, TAGLN, TCL1A, THRB, TMCC3, TMEM100, TMEM171, TMEM220, TOX, TP53INP2, TRANK1, TRPM6, TSPAN1, TSPAN7, TTLL6, TUBAL3, UGDH, UGP2, UGT2A3, VIP, VIPR1, VSIG2, XDH, ZBTB16, ZG16
